Paper: PMC12898483
Source: Rummagene, which extracts columns of genes from supplementary tables. Genes are given as human symbols even where the study used another organism, and not in the table's order.

Column: ijms-27-01484.nxml-Table_3-Target_Gene
Genes (6): TTR, BCL11A, KLKB1, SERPINA1, CEP290, NCF1
